Paper: PMC3315490
Gene lists read by software from the paper's tables and supplementary files (Rummagene). Names were converted to human gene symbols, whatever the organism studied; row order is not kept.

Column: ppat.1002631.s006.xlsx-Sheet2-Unnamed_2; ppat.1002631.s003.xlsx-Sheet1-Unnamed_2
Caption: infection significantly up-regulated 61 transcripts and down-regulated 74 in the carcass compartment (Figure 1C, **Table S4**)  Log2-fold values and functional groups of transcripts that were significantly regulated by DENV infection in the carcass at 14 days post-infection. Functional group abbreviations: CS, cytoskeletal and structural; CSR, chemosensory reception; DIV, diverse functions; DIG, blood and sugar food digestive; IMM, immunity; MET, metabolism; PROT, proteolysis; RSM, redox, stress and mitochondrion; RTT, replication, transcription, and translation; TRP, transport; UKN, unknown functions.(XLSX)  Click here for additional data file
Genes (7): CS, TYRP1, UNK, MET, MECP2, SCARA3, SLC6A7

Column: ppat.1002631.s004.xlsx-Sheet1-Unnamed_2
Caption: their spots on the microarray, we categorized transcripts into high, medium, and low abundance (**Table S2**)  Spot intensities, log2-fold values, and functional groups of transcripts expressed in the naïve salivary gland. Functional group abbreviations: CS, cytoskeletal and structural; CSR, chemosensory reception; DIV, diverse functions; DIG, blood and sugar food digestive; IMM, immunity; MET, metabolism; PROT, proteolysis; RSM, redox, stress and mitochondrion; RTT, replication, transcription, and translation; TRP, transport; UKN, unknown functions.(XLSX)  Click here for additional data file
Genes (8): SCARA3, ERMAP, TYRP1, MET, SLC6A7, MECP2, CS, NDRG1
